Paper: PMC12284161
Source: Rummagene, which extracts columns of genes from supplementary tables. Genes are given as human symbols even where the study used another organism, and not in the table's order.

Column: 41467_2025_62136_MOESM3_ESM.xlsx-Supplementary_Data_5-Monocytes_infection_induced_modules
Genes (56): UBE2L6, PSMA4, IFIT3, DNAJA1, NMI, IFI44, LAP3, OAS2, PLEK, IFI27, APOBEC3A, XAF1, CD47, IFIT2, TYMP, IFI44L, OAS1, STAT2, CALM1, TNFSF10, PARP14, CXCL10, IFIT1, MOB1A, CMPK2, IFIH1, SERPING1, DYNLT1, CCL13, IFITM3, SECTM1, IRF7, RSAD2, IL4I1, ISG20, TNFSF13B, RNF213, CXCL11, IFITM2, EPSTI1, OAS3, BST2, APOL6, STAT1, ISG15, LY6E, CCR1, RGL1, PRB3, SAMD9L, IFI6, MX1, VAMP5, IFI16, SSB, IFI35

Column: 41467_2025_62136_MOESM3_ESM.xlsx-Supplementary_Data_5-Unnamed_1
Genes (29): IDO1, PSME2, CSF2RB, PLEKHO1, PSMB8, GCH1, CASP4, CASP1, PSME1, TAP1, HLA-C, IRF1, PSMB9, GIMAP7, GBP1, BAZ1A, ATF5, GBP4, MYL12A, GIMAP4, B2M, CTSC, WARS1, CALHM6, GBP5, PLAAT4, ANKRD22, GBP2, HLA-E

Column: 41467_2025_62136_MOESM3_ESM.xlsx-Supplementary_Data_5-Unnamed_3
Genes (21): HLA-DMA, PPA1, CD74, ACTB, TMSB10, CMTM6, HLA-DQA1, CD40, CAP1, CST3, ACTG1, PRELID1, POMP, HLA-DQB1, HLA-DRA, SMCO4, ARPC2, C6orf47, HLA-DPA1, HLA-DPB1, HLA-DRB1

Column: 41467_2025_62136_MOESM3_ESM.xlsx-Supplementary_Data_5-Unnamed_4
Genes (38): NCF1, GAPDH, PSTPIP2, SNX10, GPANK1, FNDC3B, CXCL8, TNFAIP8, IL1B, DRAM1, PLAUR, CXCL1, SRGN, IL7R, TNFAIP6, LILRB1, ACSL1, SLC39A8, LILRB2, CXCL3, WSB1, COXFA4L3, SLC2A3, BTG1, AQP9, SOCS3, CCL4L2, PTPRC, IER3, MT2A, TNFAIP2, MT1X, NAMPT, PTGS2, SLAMF7, CCL4, SOD2, DDIT4

Column: 41467_2025_62136_MOESM3_ESM.xlsx-Supplementary_Data_5-Unnamed_5
Genes (10): ATOX1, CLIC1, MPEG1, ITM2B, MNDA, DNMT1, CTSZ, ATP6V1B2, MS4A6A, SAMHD1

Column: 41467_2025_62136_MOESM3_ESM.xlsx-Supplementary_Data_5-Unnamed_6
Genes (7): FTH1, MSH5, CD14, CLEC4E, S100A8, CEBPB, SERPINA1

Column: 41467_2025_62136_MOESM3_ESM.xlsx-Supplementary_Data_5-Unnamed_10
Genes (9): TOMM7, FCN1, CLEC7A, UBA52, LYZ, FCGR2B, RBPJ, WHR1, PTPRE
